Paper: PMC2781300
Gene lists read by software from the paper's tables and supplementary files (Rummagene). Names were converted to human gene symbols, whatever the organism studied; row order is not kept.

Column: 1471-2156-10-66.nxml--Unnamed_0; 1471-2156-10-66.nxml--Plate; 1471-2156-10-66-S1.DOC-0-Gene_Name
Caption: been designed and/or verified to date and are laid out in three plates (Table **5**)  Genes covered to dateGenesPLATE #1DMDPLATE #2CAV3FKRPCAPN3TRIM32PLATE #3SGCASGCBSGCGSGCDLMNA
Genes (10): SGCG, DMD, SGCD, SGCA, LMNA, CAPN3, FKRP, CAV3, TRIM32, SGCB

Column: 1471-2156-10-66-S1.DOC-1-Unnamed_0
Caption: There are over 40 primary congenital muscle disorders (Additional file **1**)  Additional file 1Alan's table genes. A table of known myopathy causing genes  Click here for file
Genes (22): RYR1, LAMA2, NEB, FKTN, SGCZ, EMD, SGCE, DYSF, COL6A3, TPM3, ITGA7, COL6A1, MYOT, ACTA1, POMT2, SELENON, TCAP, TPM2, TNNT1, POMT1, PABPN1, COL6A2
